Paper: PMC6482565
Gene lists read by software from the paper's tables and supplementary files (Rummagene). Names were converted to human gene symbols, whatever the organism studied; row order is not kept.

Column: 12935_2019_825_MOESM1_ESM.docx-1-Gene_Symbol
Caption: A total of 2**1**  Additional file 1: Table S1. Clinical features of pediatric ALL cases for bone marrow samples. Table S2. Primers of the marker genes in the improved AFA multiplex assay. Table S3. Prediction results for 219 iAFA samples. Table S4. Parameter estimation of the optimal prediction model. Table S5. Twenty-seven children in the previous 160 ALL cases with dismal prognosis
Genes (20): ACTN1, ARHGEF4, B2M, BTN3A1, CD55, CD69, COL6A3, FNDC3A, GNG11, GUSB, HSPA13, IGF2R, MDK, NFE2, PEG10, PROM1, PSMC4, SH2D1A, TSPAN7, ZAP70

Column: 12935_2019_825_MOESM1_ESM.docx-2-Gene_Symbol
Genes (21): AKAP12, B2M, BLNK, CDC42EP3, CPD, ENOSF1, FRMD4B, GSDME, GUSB, ITGA6, LILRA2, MEIS1, NID2, PBX1, PIK3R3, PSMC4, PTPRK, SH3BP5, TNFRSF1B, UBE2J1, ZNF184

Column: 12935_2019_825_MOESM1_ESM.docx-3-Gene_Symbol
Genes (19): AHDC1, ALOX5, B2M, BNIP2, CCN2, CLIC5, GNAI1, GUSB, ICAM3, ITM2A, JCHAIN, MARCKS, P2RY14, PCDH9, PMAIP1, PSMC4, RBMS1, TSC2, WASF1

Column: 12935_2019_825_MOESM1_ESM.docx-5-Term
Genes (9): ALOX5, CD69, COL6A3, FNDC3A, HSPA13, ITM2A, PROM1, PTPRK, RBMS1
